Paper: PMC10070353 (part 1 of 2)
Gene lists read by software from the paper's tables and supplementary files (Rummagene). Names were converted to human gene symbols, whatever the organism studied; row order is not kept.

Column: 41467_2023_37547_MOESM8_ESM.xlsx-P93_241-HLA-I_Gene
Caption: PDX breast cancer tumor models was too low to derive meaningful conclusions (Supplementary Data **5**)  Supplementary Data 5
Genes (375): ACTBL2, ADAT1, ADNP2, AHCYL1, ALDOA, ALG3, ALG8, ALG9, ANAPC1, ANKH, ANKRD17, ANKRD52, ANO6, ANPEP, ANXA2, AP1M2, AP3M1, APP, APPBP2, ARFGAP3, ARG1, ARHGAP12, ARHGAP35, ARL6IP5, ARPC1A, ASH2L, ATAT1, ATF7IP, ATIC, ATP6V1A, ATRAID, ATXN10, AXIN1, AZGP1, AZIN1, BAG6, BCAP31, BRAF, BRAT1, BRF1, BRK1, BTAF1, CACNB4, CALML5, CAT, CBX6, CCNI, CCT6A, CCT7, CCT8, CD34, CD59, CDKN1C, CDSN, CENPB, CEP57L1, CFL1, CHCHD2, CHCHD6, CIZ1, CKS1B, CKS2, CLIC1, CLIC4, CNN2, CNOT1, COBL, COL1A2, COL5A1, COL6A1, COPA, COPG1, COPS7A, CPNE2, CRABP1, CRABP2, CRYAB, CRYZ, CSE1L, CTSD, CUEDC2, CUTA, CYP1B1, DCAF4, DCD, DDB1, DDR1, DDX11, DDX17, DDX27, DEGS1, DENND4C, DENND6A, DHX57, DHX9, DMKN, DMTF1, DNAAF5, DNMT1, DPYSL2, DROSHA, DSC1, DSC3, ECPAS, EDC4, EEF2, EIF2AK3, EIF2B4, EIF3CL, EIF3F, EIF3H, EIF4E, EIF4G1, ELF2, EPHX1, EPPK1, EPRS1, ERCC3, ERGIC3, EXOSC4, EXOSC6, EXT2, EYA4, FABP5, FBXO32, FLG, FLG2, FLII, FLVCR1, GANC, GAPDH, GCH1, GCK, GCN1, GLYATL2, GMDS, GOLGA8F, GPN1, GPR107, GPX1, GRB2, GTPBP4, GUCY1A1, H2AX, HADHA, HAL, HBB, HDAC2, HERC3, HEXB, HLA-A, HPD, HSP90AB1, HSPH1, ID2, IFI30, IFT172, IGBP1, IL17RD, ILF2, IMP3, INTS13, IP6K2, IQGAP3, IRAK2, IRF6, ITPR1, JAK1, JUP, KLHL24, KLHL5, KLK6, KMT5A, KPNA6, KRT1, KRT10, KRT13, KRT16, KRT18, KRT2, KRT5, KRT6C, KRT7, KRT81, KRT9, LAMTOR5, LARS1, LGMN, LMNA, LPIN1, LYNX1, MACC1, MAD2L1, MAD2L2, MCM5, MCM7, MED12, MED23, METTL26, MFSD8, MGST1, MIA3, MND1, MOB1B, MRFAP1L1, MRPL4, MTHFD2, MTPN, MUCL1, MYCBP, MYL6, NADK2, NBEAL2, NCSTN, NDC80, NDRG1, NDUFC2, NET1, NFIB, NFIX, NFYC, NMRAL1, NOL4L, NOMO3, NONO, NPPC, NUF2, NUP205, ODC1, ORMDL2, ORMDL3, OVOL1, PAH, PANK2, PAPOLA, PAPSS1, PCBP1, PCBP2, PCNA, PDCD4, PDCD6IP, PDIA3, PEG10, PEX1, PIK3R1, PIP, PKMYT1, PLCH1, PLRG1, PNN, POLA1, POTEI, PPM1G, PPP1CA, PPP4C, PRB2, PRDM4, PRH2, PRKDC, PRMT1, PRPF3, PRPF8, PRPSAP1, PSMA2, PSMB1, PSMB3, PSMC1, PSMD1, PSMD14, PSMD4, PSME4, PTBP1, PTBP3, PUF60, PWP1, PYGL, RAB25, RABGAP1L, RAD21, RALGAPB, RANBP6, RASSF1, RBM28, RBM34, RBM4, RIC8A, RIPK4, RNF114, RNF130, RPL10A, RPL19, RPL23, RPL5, RPL7A, RPLP2, RPN1, RPS18, RPS3A, RPS7, RPS8, RRBP1, RRM1, RSL1D1, S100A7A, S100A9, SAMD4B, SAPCD2, SBSN, SCAMP3, SCGB2A2, SCP2, SEC14L1, SEC24C, SEL1L, SEMG1, SERPINH1, SF3B3, SH3GLB1, SHQ1, SLC2A1, SLITRK1, SLTM, SMARCA4, SNRPA, SNRPG, SNX5, SPCS2, SPTLC2, SRCAP, SRP72, SSRP1, STAT6, STT3A, SUPT5H, SYNM, TAGLN, TAGLN2, TEX10, THBS3, TLN1, TMEM209, TMSB10, TMSB4X, TPD52, TPX2, TRIM2, TRIM24, TRIO, TRPC4AP, TRRAP, TSC2, TSC22D3, TUBB3, UAP1, UBE2A, UBE4B, UBR2, UPK3BL1, UQCRH, URB2, USP10, USP7, VIM, VPS54, WDR19, WNT5A, XPO1, XPO6, ZBTB7B, ZFAT, ZFTRAF1, ZMIZ1, ZNF292, ZNF627, ZW10

Column: 41467_2023_37547_MOESM8_ESM.xlsx-P93_241-HLA-II_Gene
Caption: PDX breast cancer tumor models was too low to derive meaningful conclusions (Supplementary Data **5**)  Supplementary Data 5
Genes (274): ACTA2, ADAMTS9, AGAP1, ALYREF, ANLN, ANXA2, APOOL, ARAP1, ARFGAP3, ARMCX4, ATP9B, ATXN2L, AZGP1, BAG6, BAIAP2, BLMH, C11orf58, C19orf53, C1orf116, C4orf17, CACNB3, CAD, CALD1, CALML5, CALR, CALU, CAPRIN1, CASP14, CAT, CAVIN1, CC2D1A, CCT4, CD34, CD44, CDC42EP5, CDC42SE1, CDS2, CDV3, CEND1, CHI3L1, CLDN3, CNN1, CNN2, CNN3, COL1A2, COL2A1, COX6A1, COXFA4, CRIP2, CSTA, CTNND1, CTTN, DCD, DGAT1, DNAJC5, DPYSL2, DPYSL3, DSC1, DSC2, DSC3, DSG1, DYNC1LI2, EBAG9, EEF1A1, EEF2, EIF4A1, EIF4H, ELN, ELOVL5, ENOPH1, EPB41L1, EPB41L5, ERH, ERLIN2, FAM107B, FAM168A, FAM168B, FAU, FBXO7, FHIP1A, FLG, FLG2, FN1, GAPDH, GGH, GIGYF2, GMFB, GORASP2, GPNMB, GSPT1, GTPBP4, H1-4, H1-5, H2AZ1, HBA2, HBB, HMGA1, HMGB2, HMGN1, HNRNPA0, HNRNPA1, HNRNPA2B1, HNRNPA3, HSP90AB1, HSPE1-MOB4, HYLS1, HYOU1, IFT74, IL36R, ILF3, ITGAV, JPT1, JUP, KLC2, KLK7, KLRG2, KRT1, KRT10, KRT13, KRT15, KRT16, KRT18, KRT19, KRT2, KRT5, KRT6C, KRT7, KRT8, KRT9, LARP4B, LBR, LGMN, LIMK2, LRBA, LRPPRC, LSP1, MACF1, MAP2K4, MAP4, MAP7, MAPT, MARCKS, MARCKSL1, MBD6, MGAT1, MPZL1, MRPL4, MT-CO2, MUC1, NCOR2, NDRG1, NECTIN4, NFIX, NFKB1, NME1-NME2, NONO, NR2C2, PAK2, PCBP1, PDAP1, PDLIM5, PHF19, PKP2, PLCXD1, PLEC, PML, PODXL, POTEF, PPIA, PPP1CB, PPP1R1B, PPP3CA, PRDX1, PROSER2, PRRC2C, PSMA4, PSMC1, PSMC2, PSMC4, PSMC5, PSMD12, PTBP3, PTMA, PTTG1IP, RADX, RANBP1, RAP1GDS1, RAVER1, RBM42, RBMXL3, RCN1, RCSD1, RELL1, RIC8A, RILPL1, RPL13, RPL24, RPL29, RPL32, RPL37A, RPL7A, RPS14, RPS15, RPS17, RPS26, RPS3A, RRAGC, S100A8, S100A9, SAMD4B, SCAF8, SCAMP3, SDC1, SEC23A, SEC61B, SEMG1, SEMG2, SFI1, SFPQ, SHANK2, SLC12A2, SLC2A1, SLC2A6, SLC39A7, SLIRP, SLITRK1, SLTM, SMC5, SNAP23, SNRPA1, SNRPB, SNRPN, SNX2, SPAG7, SPIN1, SPTBN1, SRC, SRPRA, SSBP1, STIM1, STMN1, TAGLN, TAGLN2, TMEM200A, TMSB10, TMSB15A, TMSB4X, TOR1AIP1, TPD52, TPD52L2, TRMT10C, TRMT5, TSLIG3A, TSPAN8, TSTD1, TUBA1A, TUBA1C, TUBB, TUBB3, TUBB4B, UBAP2L, UBE2D3, UBR5, UPF1, USP6NL, VAC14, VAMP8, VDAC1, VIM, VPS25, VPS26A, VTA1, YWHAQ, ZYX

Column: 41467_2023_37547_MOESM8_ESM.xlsx-P93_242-HLA-I_Gene
Caption: PDX breast cancer tumor models was too low to derive meaningful conclusions (Supplementary Data **5**)  Supplementary Data 5
Genes (209): ACLY, ALDOA, ANKH, ANKRD17, ANKRD52, ANPEP, ANXA2, AP1M2, ARFGAP3, ARHGAP12, ARHGAP35, ASH2L, ASPRV1, ATRAID, AXIN1, BCAP31, BTAF1, BTG1, CAT, CAVIN1, CBX6, CCNI, CCT4, CCT8, CD34, CD59, CDAN1, CDH20, CDKN1C, CDSN, CEP57L1, CFAP91, CFL1, CHCHD2, CHCHD6, CKS1B, CKS2, CNN2, COBL, COL1A2, COPA, COPG1, COPS7A, CSPG4, CUEDC2, CUTA, CYP1B1, DCD, DDR1, DDX11, DDX27, DEGS1, DENND4C, DENND6A, DHX9, DNAAF5, DNMT1, DPYSL2, EEF2, EIF2B4, EIF3CL, EIF3F, EIF4E, EPHX1, EPRS1, EXT2, EYA4, FBXO32, FLG, FLII, GCK, GCN1, GLYATL2, GMDS, GPN1, GPX1, GRB2, GTPBP4, HBB, HLA-A, HNRNPA2B1, HSP90AB1, ID2, IFT172, IMP3, IQGAP3, IRF6, JUP, KLHL24, KLHL5, KMT5A, KPNA6, KRT1, KRT10, KRT13, KRT14, KRT16, KRT18, KRT2, KRT5, KRT6C, KRT81, KRT9, LAMTOR5, LMNA, LYNX1, MAD2L2, MAP3K5, MCM7, MED12, MED23, METTL26, MFSD8, MIA3, MND1, MOB1B, MPZL1, MRPL4, MTPN, NDC80, NDUFC2, NECTIN4, NET1, NFIB, NMRAL1, NONO, NUF2, ODC1, PAH, PAPOLA, PCCB, PDCD4, PDCD6IP, PDIA3, PIP, PKM, PLCH1, PLRG1, PPP4C, PRKDC, PRMT1, PRPF3, PSMB3, PSMC1, PSMD14, PTBP1, PTBP3, PWP1, PYGL, RAB25, RAC1, RAD21, RALGAPB, RBM28, RBM4, REPIN1, RNF114, RPL10A, RPL19, RPL23, RPL5, RPLP2, RPS18, RPS3A, RSL1D1, RTL9, RUSF1, S100A9, SCGB2A2, SCP2, SEC24C, SEMG1, SERPINH1, SESN1, SF3B3, SLC2A1, SLC38A10, SLITRK1, SNRPA, SNRPG, SSRP1, STAT6, STT3A, SUPT5H, TAGLN, TAGLN2, THBS3, TMED10, TMEM209, TMSB10, TPD52, TPX2, TRIM2, TRIM24, TRIO, TSC2, TSC22D3, TUBB3, UBE2A, UBE2B, UPK3BL1, UQCRH, URGCP, UXT, VIM, WDR19, XPO1, XPO6, ZBTB7B

Column: 41467_2023_37547_MOESM8_ESM.xlsx-P93_242-HLA-II_Gene
Caption: PDX breast cancer tumor models was too low to derive meaningful conclusions (Supplementary Data **5**)  Supplementary Data 5
Genes (215): ABHD5, ACTA2, ADAMTS1, ANLN, ANXA2, ARFGAP3, ARG1, ATP5F1C, BLMH, C11orf58, C19orf53, C1orf116, CALD1, CALML5, CALU, CAPRIN1, CASP14, CAT, CAVIN1, CC2D1A, CCP110, CD44, CD99, CDC42EP5, CDC42SE1, CDSN, CDV3, CEND1, CFDP1, CLDN3, CNN1, CNN2, COL5A1, COXFA4, CRIP2, CSTA, CSTB, CTNND1, DCD, DCPS, DHCR7, DHX38, DMKN, DPYSL2, DSC1, DSC2, DSC3, DSG1, DSP, EBAG9, EEF1A1, EIF4H, ELOVL5, ENOPH1, EPB41L5, EPG5, ERH, ERLIN2, F8, FAM114A1, FAM168A, FAM168B, FAU, FBLN7, FLG, FLG2, FN1, FNBP4, FRMD5, GAPDH, GGH, GIGYF2, GKAP1, GMFB, GPNMB, H2AZ1, H4C8, HBA2, HBB, HMGA1, HNRNPA0, HNRNPA1, HNRNPA2B1, HRNR, HSP90AB1, HSPE1-MOB4, HYDIN, HYLS1, IFT74, ILF3, JPT1, JUP, KANK4, KIAA0319L, KLK7, KLRG2, KRT1, KRT10, KRT13, KRT15, KRT16, KRT18, KRT19, KRT2, KRT26, KRT5, KRT6C, KRT7, KRT74, KRT8, KRT9, LATS1, LBR, LIMK2, LRR1, LRRCC1, LSP1, MACF1, MAP2K4, MAP4, MARCKS, MID1, MISP, MPZL1, MRPL4, MYO16, NECTIN4, NFKB1, NONO, NPNT, NR2C2, NUP188, PCBP1, PDLIM5, PHF19, PHF21B, PIP, PKP2, PODXL, POTEF, PPIE, PPP1R1B, PRDX1, PRDX2, PROSER2, PSMA4, PSMC1, PSMC2, PSMD12, PTTG1IP, RANBP1, RANBP2, RASIP1, RAVER1, RCSD1, RELL1, RIC8A, RPL13, RPL24, RPL29, RPL37A, RPL7A, RPS14, RPS28, RPS3A, S100A8, S100A9, SBSN, SCARB1, SDC1, SEC61B, SEMG1, SEMG2, SERPINB12, SERPINB3, SFMBT2, SFPQ, SHANK2, SLC2A1, SLC9A1, SLIRP, SLITRK1, SNAP23, SNRPA1, SNRPB, SNTG2, SNX2, SPAG7, SSBP1, STIM1, TAGLN, TAGLN2, TMSB10, TMSB4X, TOPAZ1, TOR1AIP1, TPD52, TPD52L2, TRIOBP, TRMT5, TRPM4, TSLIG3A, TSTD1, TTLL1, TUBA1C, TUBB3, UBAP2L, UPF1, VAC14, VAMP8, VIM, VPS25, YWHAQ, ZNF516, ZYX

Column: 41467_2023_37547_MOESM8_ESM.xlsx-P93_243-HLA-I_Gene
Caption: PDX breast cancer tumor models was too low to derive meaningful conclusions (Supplementary Data **5**)  Supplementary Data 5
Genes (324): ABCF2, ABI2, ACTA2, ADAT1, AHCYL1, ALB, ALDOA, ALG9, ANKH, ANKRD17, ANKRD52, ANO6, ANPEP, ANXA2, AP1G1, AP1M2, AP3M1, AP3M2, APP, APPBP2, ARFGAP3, ARHGAP12, ARHGAP35, ASH2L, ATAT1, ATF7IP, ATG101, ATIC, ATP6V1C1, ATP6V1H, AXIN1, BCAP31, BRAF, BTAF1, BTG1, CACNB4, CAT, CBX6, CCNI, CCT4, CCT6A, CCT8, CD59, CDAN1, CDKN1C, CDSN, CEP57L1, CFL1, CHCHD2, CHCHD6, CKS1B, CKS2, CLDN3, CLIC4, CLTC, CNN2, COBL, COG4, COL1A2, COPA, COPG1, COPS7A, CPSF3, CRABP2, CREBBP, CRYAB, CSPG4, CUTA, CYP1B1, DCD, DCTN2, DDR1, DDX11, DDX27, DDX3X, DEFB106B, DEGS1, DENND4C, DENND6A, DHX9, DMKN, DMTF1, DNAAF5, DNMT1, DPYSL2, DSC3, EEF2, EIF2B4, EIF3CL, EIF3F, EIF3H, EIF3L, EIF4E, EIF4G1, ELF2, EPHX1, ERCC3, EXT2, EYA4, FBXO32, FHIP1A, FLG, FLG2, FLII, FRY, GAB3, GAPDH, GCK, GCN1, GLYATL2, GMDS, GOLGA8F, GPN1, GPX1, GRB2, GTPBP4, H1-10, H3C2, HBA2, HBB, HDAC2, HDLBP, HERC3, HLA-A, HPD, HRNR, HSP90AB1, HUWE1, ID2, IFI30, IKBIP, IL10, IL17RD, ILF2, IMP3, IQGAP3, IRAK2, IRF6, JUP, KDM5C, KIF5B, KLHL12, KLHL24, KLHL5, KLK7, KMT2C, KMT5A, KPNA6, KRT1, KRT10, KRT13, KRT16, KRT18, KRT2, KRT26, KRT28, KRT5, KRT6A, KRT6C, KRT77, KRT78, KRT81, KRT9, LAMTOR5, LGMN, LMNA, LSM2, LYNX1, MACC1, MAD2L1, MAD2L2, MCM7, MED12, MED23, METTL26, MFSD8, MGST1, MIA3, MMP25, MOB1B, MORC4, MPZL1, MRPL4, MTPN, MYCBP, MYL6, NADK2, NBEAL2, NDC80, NDUFC2, NECTIN4, NET1, NFIB, NMRAL1, NOMO3, NONO, NUF2, NUP205, ODC1, ORMDL3, OVOL1, PADI2, PAH, PAPOLA, PCBP2, PCNA, PDCD4, PDIA3, PEG10, PHF3, PIK3R1, PIP, PKMYT1, PLCH1, PLEKHA6, PLRG1, PNN, PPP1CA, PPP2R3A, PPP4C, PRDM4, PRH2, PRKDC, PRMT1, PRPF3, PSMA2, PSMB3, PSMC1, PSMD1, PSMD14, PSMD4, PSME4, PTBP1, PTBP3, PTGS2, PTPRK, PYGL, RAB25, RAC1, RAD21, RALGAPB, RBM28, RBM34, RBM4, RIC8A, RNF114, ROCK2, RPL10A, RPL19, RPL23, RPL5, RPLP2, RPN1, RPS18, RPS3A, RPS8, RRBP1, RRM1, RSL1D1, RUSF1, S100A8, S100A9, SAPCD2, SCAMP3, SCGB2A2, SCP2, SEC14L1, SEC24C, SEL1L, SEMG1, SEMG2, SERPINH1, SF3B3, SLC12A3, SLC2A1, SLITRK1, SNRPA, SNRPG, SRP14, SRP72, SSRP1, STAT6, STT3A, SUPT5H, SYNE2, SYNM, TAGLN, TAGLN2, TBL3, TCF25, THBS3, TLN1, TMED10, TMEM209, TMSB10, TPD52, TPX2, TRAPPC4, TRIM11, TRIM2, TRIM24, TRIO, TRRAP, TSC2, TSC22D3, TUSC3, UBAP2L, UBE2A, UBE2B, UBR2, UHMK1, UPK3BL1, UQCRH, URB2, URGCP, USP10, VIM, WDR19, WNT5A, XPO1, XPO6, ZBTB7B, ZNF510, ZNF644

Column: 41467_2023_37547_MOESM8_ESM.xlsx-P93_243-HLA-II_Gene
Caption: PDX breast cancer tumor models was too low to derive meaningful conclusions (Supplementary Data **5**)  Supplementary Data 5
Genes (268): ABHD5, ACTA2, ADAMTS1, ADGRF5, ADGRG4, ALYREF, ANKRD17, ANLN, ANXA2, APP, ARAP1, ARFGAP3, ATP5F1C, BLMH, BSG, C11orf58, C19orf53, C1orf116, CABCOCO1, CALML5, CALR, CALU, CAPRIN1, CASP14, CAT, CAVIN1, CC2D1A, CCT4, CD44, CD99, CDC42EP5, CDC42SE1, CDV3, CELSR2, CEND1, CES4A, CFDP1, CHI3L1, CHTOP, CLASP1, CLDN3, CNN2, CNN3, COL2A1, COXFA4, CPD, CRIP2, CSTB, CTNND1, CTSD, CTTN, CXXC1, DCD, DCTN2, DHX38, DPYSL2, DSC2, DSG1, DSG2, EBF2, EEF1A1, EIF4EBP2, EIF4G1, EIF4H, EIF5, ELN, ELOVL5, ENOPH1, EPB41L5, ERH, ERLIN2, FAM107B, FAM168A, FAM168B, FAU, FBXL5, FLG, FLG2, FN1, FRMD5, FUBP1, GAPDH, GGH, GIGYF2, GKAP1, GPNMB, GRN, GSK3B, GSPT1, GTF2I, H2AZ1, H4C8, HBA2, HIGD1A, HIP1R, HMGA1, HMGN1, HNRNPA0, HNRNPA2B1, HNRNPLL, HNRNPM, HRNR, HSP90AB1, HSPE1-MOB4, HTN1, HYLS1, ICE2, IFT74, IL1RAPL1, ILF3, IQGAP1, ITLN2, JPT1, JUP, KIAA0319L, KIAA1217, KIAA1671, KLRG2, KRT1, KRT10, KRT13, KRT15, KRT18, KRT19, KRT2, KRT5, KRT6A, KRT6C, KRT7, KRT8, KRT9, LATS1, LBR, LGMN, LIMK2, LRPPRC, LSP1, LTV1, LYST, MACF1, MAP2K4, MAP4, MARCKS, MBD6, MDH2, MISP, MPZL1, MRPL4, MSH6, MUC6, MYO1C, NCOR2, NDRG1, NECTIN4, NFKB1, NIM1K, NONO, NRG1, OSMR, PABPN1, PAK2, PALLD, PCBP1, PCNP, PDAP1, PDLIM5, PEAR1, PHF19, PHF21B, PIDD1, PIEZO1, PIP, PKP2, PODXL, PPP1R13L, PPP1R1B, PPP2R3B, PRDX1, PRH2, PROSER2, PSIP1, PSMA4, PSMC1, PSMC2, PSMD12, PTBP1, PTBP3, PTTG1IP, RANBP1, RANBP2, RASIP1, RAVER1, RBM42, RCN2, RILPL1, RPL13, RPL23A, RPL24, RPL29, RPL32, RPL36, RPL37A, RPL7A, RPS14, RPS15, RPS17, RPS3A, S100A8, S100A9, SCAND3, SCARB1, SCN8A, SDC1, SEC61B, SEMG1, SERPINB3, SFPQ, SHANK2, SLC12A2, SLC2A1, SLC2A6, SLC9A1, SLIRP, SNAP23, SNRPA1, SNRPB, SNX2, SPAG7, SPTBN1, SRC, SRP14, SSBP1, STIM1, SYTL4, TAGLN, TAGLN2, TBC1D4, TDP1, TESK1, TFG, THBS2, TLL2, TMSB10, TMSB4X, TOR1AIP1, TPD52, TPD52L2, TPX2, TRERF1, TRMT5, TSLIG3A, TSPAN8, TSTD1, TTLL5, TUBA1C, TUBB4B, TULP4, TXLNG, UBAP2L, UBR5, USP6NL, VAC14, VAMP8, VIM, VPS25, YWHAQ, ZNF518B, ZYX

Column: 41467_2023_37547_MOESM8_ESM.xlsx-P94_163-HLA-I_Gene
Caption: PDX breast cancer tumor models was too low to derive meaningful conclusions (Supplementary Data **5**)  Supplementary Data 5
Genes (403): ABCF3, ABRACL, ACADSB, ACOX2, ACOX3, ACTBL2, ACTN1, ACTN4, ACTR3, ADIRF, AFAP1, AGL, AHCYL1, AKIP1, ALDOA, ALG8, ALKBH2, AMFR, ANAPC7, AP1M2, AP3M1, AP3M2, APPBP2, ARFGAP3, ARFGEF1, ARHGAP1, ARHGAP11A, ARHGDIA, ARHGDIB, ARID4A, ARV1, ASB6, ASCC3, ASS1, ATAD2, ATF7IP, ATG3, ATP5F1B, ATP5MK, ATP6V0C, B2M, BAG6, BAMBI, BCAR3, BCLAF1, BLOC1S1, BMP5, BMS1, BOP1, C11orf52, C1D, CALML5, CARS1, CAT, CCT3, CDC40, CDC42BPA, CDH20, CDYL, CELSR2, CEPT1, CERCAM, CFL1, CHD4, CHD7, CHMP2A, CKS2, CLDN3, CNN2, COL1A2, COL5A1, COX7C, CPPED1, CPSF1, CRAMP1, CRAT, CRIP2, CST6, CTNNAL1, CTSA, CTTN, CUEDC2, CYP4Z1, DCAF13, DCD, DDX10, DDX60L, DEK, DERL1, DGCR6L, DHX57, DHX9, DIP2B, DLG2, DMKN, DNAJB2, DNAJC7, DSC1, DSC3, DSG1, DSP, DYNC1H1, ECPAS, ECT2, EEF2, EIF2B4, EIF3H, EIF4H, EIF5A, ELF3, ELMO3, ENSA, EPC1, EPRS1, ERAP1, ERCC3, ERGIC3, ESR1, ESRP1, EWSR1, EXOC4, FABP5, FADS2, FASN, FKBP4, FLG, FLG2, GAPDH, GCK, GET3, GFPT1, GLTP, GLUL, GNAZ, GOLGA5, GPAA1, GRB2, GSTM5, H1-3, H1-5, H4C8, HACD2, HAT1, HBA2, HBB, HBS1L, HDAC2, HDAC5, HID1, HIF1AN, HLA-A, HMGCR, HNRNPDL, HNRNPK, HNRNPM, HNRNPU, HOOK2, HPD, HSD17B4, HSD17B7, HUWE1, HYLS1, IDE, IFIT1, IFITM1, IGFBP5, IMPDH1, ISOC2, ITGA6, ITGB1, JAK1, JUND, JUP, KLHDC2, KLHL38, KLK7, KMT5A, KPNA6, KRT1, KRT10, KRT13, KRT16, KRT2, KRT5, KRT6C, KRT8, KRT9, LAMA5, LAMB1, LENG8, LIMK2, LRP1, LYPLA1, MAGED1, MARS2, MCAT, MCCC1, MCM5, MGST1, MIER3, MRPL4, MRPL43, MT-CYB, MTERF3, MUC1, MXRA8, MYL6, MYLIP, MYO1B, MYO6, MYORG, NAA40, NADK2, NANS, NASP, NDUFA3, NDUFC2, NECTIN4, NEK7, NET1, NISCH, NOMO3, NSMAF, NTMT1, NUMB, NUMBL, NUP160, NUP50, NUP88, NUP98, NXPH4, OAS1, OAS3, OGA, ORMDL2, PAH, PAPOLA, PDPK1, PIGQ, PIGT, PIK3R4, PIP, PIP4K2C, PKM, PLA2G12A, PLEKHM2, PLPBP, PLXNB2, PMF1-BGLAP, POGZ, PON2, PPA1, PPP1R12A, PPP2R1B, PPP2R5D, PPP6C, PRELID3B, PRH2, PRKAG2, PRKDC, PRMT1, PRPF19, PSMA3, PSMC1, PSMD1, PSMD2, PWP1, PXN, PYGL, RAC1, RACK1, RAD23B, RAE1, RANBP2, RBM47, RHEB, RMDN1, RNF216, RNF25, RPL10A, RPL23, RPL35, RPL7A, RPN1, RPN2, RPS14, RRN3, RSL1D1, RTKN2, RTN3, S100A7A, S100A9, SAMD1, SAMD9, SBSN, SCGB2A2, SCP2, SCRIB, SDCBP, SEC23B, SEC24A, SEC24D, SEC31A, SEMG1, SF3A3, SF3B2, SGCB, SHARPIN, SIAH2, SIGMAR1, SIL1, SKIC2, SKIC3, SKIC8, SLC25A1, SLC25A3, SLC35A1, SLC37A1, SLIRP, SLITRK1, SLU7, SMARCA4, SMARCA5, SMC2, SMG1, SND1, SNRPE, SNTB1, SOX9, SPC25, SPCS2, SPTAN1, SPTBN2, SREBF1, SRSF1, SRSF4, SRSF6, SS18, STAT3, STAU2, SUMO3, TAGLN, TAGLN2, TATDN2, TBC1D30, TBL1X, TBL3, TCF25, TECPR1, TIMM29, TLK2, TMCO4, TMEM62, TMEM9, TMX1, TNS3, TOP1, TOPBP1, TPD52, TPR, TRAF7, TRAM1, TRAPPC2L, TRIM39-RPP21, TRIO, TST, TTC8, TUBA1C, UBA1, UBC, UBR3, UBR5, UPF1, UQCRB, UQCRC1, UQCRH, UQCRQ, URB1, USP14, USP34, USP47, UTP4, VCP, VCPIP1, VDAC1, VIM, VPS35L, VPS39, VPS8, WDR5, WDR82, XAB2, XPO6, XPOT, YIPF3, ZBED4, ZBTB10, ZFP36L2, ZNF579, ZNF628, ZNFX1, ZNHIT6, ZWINT

Column: 41467_2023_37547_MOESM8_ESM.xlsx-P94_163-HLA-II_Gene
Caption: PDX breast cancer tumor models was too low to derive meaningful conclusions (Supplementary Data **5**)  Supplementary Data 5
Genes (557): A2ML1, ABCA13, ABHD14A-ACY1, ACP3, ACP7, ACTA2, ACTBL2, ACTG1, ACTN1, ACTN4, ADAMTS3, ADAMTS9, ADGRF4, ADGRG4, ADM2, AGRN, AIFM1, ALDH7A1, ALDH9A1, ALDOA, ALOX12B, ALPL, AMN, ANXA1, ANXA11, ANXA2, ANXA4, ANXA5, APEH, APP, APRT, ARG1, ARHGAP45, ASL, ASPRV1, ASS1, ATP5F1A, ATP5F1C, ATP5F1E, ATP5PD, ATP6V0C, ATP6V0E1, ATP6V1E1, AZGP1, B2M, BAG6, BKGD, BLMH, BLVRB, BROX, C19orf53, C1QBP, C4A, CABCOCO1, CACNA1G, CAD, CALD1, CALM2, CALML3, CALML5, CALR, CAPN1, CAPN2, CAPNS1, CAPNS2, CAPRIN1, CASP14, CAT, CAVIN1, CC2D1A, CCT6A, CD74, CD99, CDA, CDH1, CDH3, CDH8, CDSN, CEND1, CFB, CHKA, CILP, CIPC, CKAP4, CKMT1B, CLDN3, CLSTN1, CLU, CNFN, CNN1, CNN2, COL2A1, COL5A1, COL5A3, COPB2, COX6A1, CPA4, CPD, CPNE3, CREG1, CRIP2, CRYAB, CSF3, CST6, CSTA, CSTB, CTNNA1, CTSA, CTSB, CTSC, CTSD, CTSF, CTSV, CYB561A3, CYB5R3, CYC1, CYCS, DCD, DCPS, DDX39A, DDX6, DECR1, DERL1, DHX8, DLD, DLEC1, DLST, DMWD, DNAJC1, DNAJC5, DNASE1L2, DOT1L, DSC1, DSC2, DSC3, DSG1, DSG2, DSP, DTD1, EBAG9, EBP, ECH1, ECPAS, ECT2, EEF1A1, EEF1A2, EHD3, EIF2S1, EIF4EBP1, EIF4H, ELOC, ELOVL5, ELP1, ENO1, ENOPH1, ENPP5, EPB41L5, EPHB3, ERH, ERLIN2, ESYT1, ETNK2, FABP5, FAHD1, FAM168B, FAM174B, FAM234A, FANCA, FASN, FAU, FBF1, FKBP4, FLG, FLG2, FLNA, FLNB, FLNC, FN1, FUT8, GAA, GALNT1, GALNT10, GAPDH, GAPDHS, GART, GATD1, GBA1, GDPD3, GFPT1, GGCT, GGH, GGT1, GIGYF2, GLA, GLRX, GLUL, GOLM1, GOT1, GPC3, GPI, GPNMB, GPR85, GRN, GSDMA, GSK3B, GSR, GSTO1, GSTP1, GTF3C2, H1-3, H2AZ1, H4C8, HACL2, HBB, HCAR1, HCN4, HEATR6, HLA-C, HMGA1, HMGN5, HMOX1, HNRNPA0, HNRNPH1, HSP90AA1, HSP90AB1, HSP90B1, HSPA5, HSPA6, HSPA8, HSPB1, HSPD1, HSPE1, HSPE1-MOB4, HSPG2, IDE, IFITM1, IFITM3, IGFBP2, IGFBP5, IL36G, IMPDH1, IMPDH2, INSR, ISG15, ISYNA1, ITGAV, ITGB5, ITIH1, JAG2, JUP, KDM4A, KHNYN, KLK10, KLK7, KMT2A, KRT1, KRT10, KRT12, KRT13, KRT14, KRT16, KRT17, KRT18, KRT19, KRT2, KRT24, KRT5, KRT6A, KRT6B, KRT6C, KRT7, KRT79, KRT8, KRT9, LAMP1, LASP1, LATS1, LCN2, LDHA, LFNG, LGALS3BP, LGALS7B, LIFR, LIMCH1, LMNA, LNPEP, LNX2, LRIG1, LSM5, LSR, LTF, MAN1B1, MAN2B2, MAP4, MAP7, MBD6, MCCC2, MCM5, MCM6, MDH2, ME1, MED14, MGP, MIF, MMRN1, MROH1, MRPL4, MT-CO1, MT-CO3, MTMR6, MUC1, MX1, MYDGF, MYH10, MYH14, MYH9, NACA, NDFIP1, NDUFB10, NECTIN2, NECTIN4, NEO1, NEU2, NHLRC1, NIPBL, NIPSNAP1, NME1-NME2, NPC1, NPEPPS, NPL, NRXN2, NUBP1, NUCB1, OPLAH, OSMR, OXCT1, P4HB, PAFAH1B1, PAK2, PARK7, PARP14, PCDH1, PDCD6IP, PDIA3, PEBP1, PERP, PFN1, PGAM1, PGK1, PGRMC1, PHB1, PHB2, PHF19, PINK1, PKM, PLBD1, PLEC, PLP2, PLS1, PLXND1, PNP, POTEF, POTEI, PPA2, PPAT, PPIA, PPP3CA, PPT1, PRDM5, PRDX1, PRDX2, PRDX4, PSMA1, PSMA2, PSMA3, PSMA4, PSMA5, PSMA6, PSMA7, PSMA8, PSMB2, PSMB3, PSMB4, PSMB5, PSMB7, PSMC2, PSMC6, PSORS1C2, PTGFRN, PTMA, PTPRF, PTPRS, PTTG1IP, PYGL, PYGO1, QPCT, RAB3D, RACK1, RAG2, RANBP1, RANBP2, RASIP1, RAVER1, RBIS, RGS12, RHCG, RHO, RNASEK, RNF13, RPGR, RPL13, RPL14, RPL15, RPL21, RPL24, RPL27, RPL29, RPL3, RPL30, RPL31, RPL32, RPN2, RPS14, RPS16, RPS17, RPS18, RPS28, RPS3, RPS3A, RPS9, RTN4, S100A11, S100A12, S100A16, S100A2, S100A6, S100A7, S100A7A, S100A8, S100A9, SAA2, SBSN, SCARB2, SDC1, SDR9C7, SEC11C, SEC24A, SEC61B, SEMA4B, SEMG1, SEMG2, SERPINA3, SERPINB1, SERPINB11, SERPINB13, SERPINB3, SERPINB4, SERPINB7, SET, SETD2, SFN, SHC1, SLC23A1, SLC26A2, SLC2A6, SLC6A14, SLCO1B1, SLIRP, SLITRK1, SNAP23, SNRPA1, SNRPB, SNRPD1, SNTB2, SNX1, SNX2, SOD2, SORBS2, SPTBN2, SQSTM1, SRSF3, SSR2, SSR4, STAT1, STIM1, STRBP, STX7, SUGCT, SUMO3, SYNGR2, SYPL1, TAGLN, TAGLN2, TALDO1, TAS1R1, TAS2R14, TCF4, TFRC, THEM6, THY1, TIMP1, TINAGL1, TMA7, TMED2, TMED9, TMEM256, TMEM43, TMSB10, TMSB4X, TNK1, TNPO2, TOM1, TOMM5, TPD52, TPM1, TPM3, TPM4, TREX2, TRIM71, TSKU, TSPO, TSTD1, TTLL2, TTN, TUBA1C, TUBB1, TUBB3, TUBB4B, TXN, TXNDC17, TYMP, UBA1, UBA6, UBC, UBQLN1, UBXN2A, UGDH, UQCRB, UQCRH, VAC14, VCL, VCP, VDAC1, VDAC2, VDAC3, VIM, VPS25, WDR1, WDR18, WFIKKN2, YWHAB, YWHAE, YWHAG, YWHAQ, YWHAZ, ZBTB49, ZNF816
